Paper: PMC8211349
Gene lists read by software from the paper's tables and supplementary files (Rummagene). Names were converted to human gene symbols, whatever the organism studied; row order is not kept.

Column: CAC2-41-492-s001.xlsx-Table_S1-Supplementary_Table_1
Caption: out as previously described [29]. The PCR primer sequences are listed in Supplementary Table **S1**  Tables S1–S5  Click here for additional data file
Genes (11): CDK4, E2F1, CCNE1, CCNB1, MND1, CDKN1A, CDK6, CDK2, CCND1, CDKN1B, KLF6

Column: CAC2-41-492-s001.xlsx-Table_S5-Supplementary_Table_5_Significantly_up-regulated_genes_in_LUAD
Caption: out as previously described [29]. The PCR primer sequences are listed in Supplementary Table **S1**  Tables S1–S5  Click here for additional data file
Genes (354): DEPDC1, IGFL2, PCSK1N, SPAG4, ITPKA, CEP55, FCRL5, COL5A2, TYMS, FKBP11, GPR84, AURKA, KRTCAP3, TRIP13, ALDH18A1, ESRP1, GPT2, EGF, TMT1B, SPP1, KIF15, FBXO32, CYP27B1, LAPTM4B, DNAJC12, COXFA4L3, CP, KRT18, KIF14, ZWINT, CLDN3, TMPRSS4, PLAAT1, NQO1, CLIC6, SLC41A2, SRD5A1, TUBB2B, FCGBP, COL10A1, VPREB3, VTCN1, ABCC3, GALNT14, S100A2, PSMG3, DHTKD1, CST4, KIF18B, JPT1, DSP, ARSL, CDC45, KCNN4, FUT2, CD1A, MDK, GINS2, TK1, DSG2, IGFBPL1, SPINK1, SUSD4, TOP2A, CST2, OCIAD2, ESPL1, CENPL, EIF4EBP1, SLC2A1, ANKRD22, SYNGR3, SACK1D, FHL2, MCM2, PDIA4, ZDHHC9, RNFT2, CST1, MANEAL, HABP2, PBK, SACK1A, GREM1, SLC7A5, HMMR, UHRF1, CRLF1, SEMA4B, AGR2, ASF1B, NRIP3, UBE2C, CCN4, KIF2C, FNDC1, GPX2, MCRIP2, PTTG1, RHBDL2, MUC5B, CDC6, CXCL13, MUC16, UNC5CL, NAXE, CD207, KRT8, SLC35F2, SMPDL3B, CDKN3, PCP4, SSR4, CKAP4, PCLAF, MMP14, MMP7, UMODL1, CREB3L4, ARHGEF19, DPP4, ADGRF1, IGFBP3, COL1A1, DCBLD2, KRT15, HMGB3, NEK2, MMP9, SLC25A13, HS6ST2, MARVELD3, CDK1, XDH, BUB1B, LRRC15, SLAMF7, NECTIN4, IGSF9, RAB25, GINS1, P4HB, ADAMDEC1, KIF11, ELMO3, NCAPH, NICOL1, METTL1, THY1, BCL2L15, PRC1, TTK, SHCBP1, FAP, CILP2, CD19, SPC25, GLB1L2, B3GNT3, SFRP4, SLC6A8, ANLN, FRMD5, CHI3L1, NME1, MB, H4C11, EZH2, UBE2T, LSR, KIF26B, SPAG5, PPP1R14D, CDH3, GOLM1, RHOV, CRABP2, TMEM92, CXCL14, TMEM45B, GLB1L3, PTK6, GALNT7, LAGE3, HHIPL2, CDKN2A, ATP10B, KDELR3, DLGAP5, CCNA2, SLC12A8, RAMP1, PLPP4, RRM2, STYK1, SEZ6L2, CDCA7, EGLN3, H1-2, EFNA4, CDCA3, COL3A1, FOXM1, ETV4, ST6GALNAC1, KCNK5, PLOD2, SHMT2, KIF20A, EPHB2, PPAT, MMP1, UGT8, MND1, ENC1, PLEK2, KRT80, NUSAP1, RGS17, PAFAH1B3, MMP3, TRIM59, HES6, LOXL1, MKI67, PPP1R14B, PTPRH, CENPE, NMU, ARHGEF16, TIMP1, MAP7D2, PTGFRN, P2RY6, CCNB1, CCNO, ADAM12, CABYR, MARCKSL1, MMP12, CDCA8, CEACAM5, SLC39A11, MELK, ENO1, FERMT1, BIK, EPHX3, MMP13, TPX2, PDZK1IP1, HYOU1, QPRT, BIRC5, PSAT1, SRM, RNASEH2A, CD24, LEMD1, GTSE1, TOP6BL, MIF, CDCA5, SCG5, STIL, MFAP2, ERO1A, VSTM2L, SLC67A1, PAK6, LYPD1, MYBL2, LAD1, CD27, GALNT6, THBS2, H2BC9, FBXO16, GFRA3, NUF2, GJB2, GFUS, LGSN, NME4, WFDC3, DEPDC1B, SBK1, NPM3, BACE2, LMNB1, SULF1, MUC20, CD79A, H2BC5, CLDN2, IL4I1, SLC7A11, LCN2, C5orf46, GYG2, RPL39L, FOXA3, COL11A1, COCH, IGF2BP3, SALL4, OIP5, TLCD1, MXRA5, SIX1, PC, COL5A1, DDIT4L, ST14, SGPP2, TOX3, SLFN13, MSI2, PYCR1, DNAJC22, REEP6, HJURP, STEAP1, SDF2L1, SLC39A4, CTHRC1, XKRX, KIF4A, AIM2, H2AC8, COL1A2, CDC20, E2F8, COMP, INAVA, SRD5A3, SOX4, CEACAM1, KISS1R, PLPP2, CCL19, TNFRSF21, C2CD4A, GCNT3, PRDX4, FUT8, C1orf53, BZW2, PLAU, PTGES, CYP24A1, NCAPG, FUT3, EPN3
